Paper: PMC9271823
Gene lists read by software from the paper's tables and supplementary files (Rummagene). Names were converted to human gene symbols, whatever the organism studied; row order is not kept.

Column: Table3.XLS-Human_FBs-gene; Table3.XLS-Human_FBs-gene_short_name
Caption: Click here for additional data file
Genes (100): MYL2, RNASE1, IGFBP5, HBE1, TTN, TNNT1, PTGS2, PDZRN4, MYL4, CDC20, GTSE1, CSRP3, IER3, S100B, UBE2C, FMOD, DNAJA1, NUSAP1, TMEM88, TK1, TNNT2, RRM2, KRT8, IGF1, NFKBIA, JUNB, NR4A1, TIMP3, ACTC1, HMGA2, COMP, ANKRD1, COX6A2, CKM, NR4A2, MYH6, SPOCK3, CYP1B1, EMCN, CXCL14, NTF3, ESAM, CTHRC1, MYL7, DLK1, CAPN6, KRT19, ZFP36, RGS2, HSPH1, MYBPC3, CCNB2, CLSPN, ATF3, CRYM, EGR2, FOSB, COLEC11, HBZ, TNNC1, TOP2A, BTG2, APOE, BGN, PLVAP, MYL3, PTGDS, TNNI1, PPP1R15A, UBE2T, PLN, CENPF, S100A6, ALDH1A2, CLIC3, LUM, MKI67, CCDC80, TPM1, APOA1, SFRP4, HBA1, DNAJB4, TECRL, AURKB, MYH7, CENPU, NPPB, MB, BAG3, KRT18, SCN7A, TNNI3, ZWINT, PTTG1, NPPA, CLU, RGS5, ENG, APCDD1

Column: Table4.XLS-Human_EC_FBs-GENE; Table4.XLS-Human_EC_FBs-gene_short_name
Caption: Click here for additional data file
Genes (97): CLDN5, NPR3, SHISA9, IGFBP7, CTHRC1, TFPI, PRND, NICOL1, HBB, DUSP1, SCGN, KLF2, HBG1, GIMAP7, CD200, HBG2, NDP, NTRK2, KRT18, PLA2G2A, MXRA5, CDH11, ZFP36, S100A6, ITGA8, SERPINB1, EMP1, PTHLH, INHBA, DIPK2B, NTNG1, RAMP3, VWF, IGFL2, DEPP1, COL4A1, CXCL8, PCDH7, A2M, CCL21, ADIRF, ITGB4, S100A4, PI16, PTPRB, NR4A1, OLFML3, HBA2, ITGA6, COLEC11, FN1, APOLD1, HLA-B, FABP4, IFI27, UACA, GJA1, SELL, FGF23, S100B, THBD, CYSTM1, S100A10, JUNB, F5, TM4SF18, TSPAN8, JAM2, LTC4S, AQP1, FABP5, COL15A1, APLNR, CA4, DUSP2, RGCC, CXCL2, WNT4, ACKR1, NRN1, ALPL, HBA1, RBP7, CD74, PDGFB, TCIM, LGALS3, ABCC9, WARS1, CAV1, MEOX1, JAG2, NHERF2, NR4A2, CD36, MGLL, TNNT3

Column: Table2.XLS-Human_CMs-gene
Caption: Click here for additional data file
Genes (100): SLC43A2, MLLT11, C7, DDIT3, FTH1, ABCC9, SQLE, MDK, PPIC, HEY1, CALM2, LEPR, DPT, RBP7, KPNA2, CSRP1, CKS2, KRT8, ANXA3, LGALS1, MGP, MGST1, SPARC, FTL, CALB2, FOXK1, ENO1, IER2, SCD, CRABP2, ZMAT3, HMGB2, NUSAP1, RASD1, XIRP2, HBA1, OGN, RCAN1, KRT19, FABP4, COX7A1, STMN1, TXNIP, PTGDS, MAB21L3, ELN, MDH1, GADD45G, SLC2A1, SEMA3E, NDUFB9, ORC4, POSTN, UBE2C, MYL2, COL3A1, CENPF, TRH, NDUFA9, SPINT2, RNF149, CCNB1, PRDX2, CFLAR, COX6A1, FOS, HSPA5, CPVL, LPP, GEM, S1PR1, PDHA1, METTL21A, MSMO1, TNNI3, DES, LUM, UBE2T, FKBP3, PTTG1, DCN, B3GNT2, SHISA9, TK1, FN1, COL1A2, SPARCL1, L2HGDH, HACD1, SERPINB9, MB, CKB, COL1A1, HSPD1, CCNB2, TNNT1, NPPB, OPHN1, COL2A1, TUBB4B
